Paper: PMC3641842
Gene lists read by software from the paper's tables and supplementary files (Rummagene). Names were converted to human gene symbols, whatever the organism studied; row order is not kept.

Column: v1.xml-Table_2-Gene
Genes (9): ARMS2, C2, C3, C9, CFH, F13B, FCN1, HTRA1, PLEKHA1
